Gene lists read by software from the paper's tables and supplementary files (Rummagene). Names were converted to human gene symbols, whatever the organism studied; row order is not kept.

Genes (6): APOC1 CCL5 HSP90AA1 IGFBP3 PAPPA SLPI
Column: bjc2016433a.nxml--Best_single_marker
Caption: Pre-diagnostic serum levels of CA15-3 were significantly raised in samples from late-stage cases (stages 3/**4**)  Analysis of candidate biomarkers within cases according to stage, grade, node status, NPI and HER2 statusMarker(A) All samplesCA15-3RANTESOPNIGFBP3PAI-1HSP90ASLPIPAPPAAPOC1(B) <1.15 years to Dx

Genes (8): APOC1 CCL5 HSP90AA1 IGFBP3 PAPPA SERPINE1 SLPI SPP1
Column: bjc2016433a.nxml--Unnamed_0

Paper: PMC5318971
